Paper: PMC5607104
Gene lists read by software from the paper's tables and supplementary files (Rummagene). Names were converted to human gene symbols, whatever the organism studied; row order is not kept.

Column: v1.xml-Table_1-Genes_Locus; v1.xml-Table_2-Genes_Locus; v1.xml-Table_3-Genes_Locus
Genes (13): SPRY2 THADA FOXE1 MYH9 IRF6 GTPBP4 CRISPLD2 TPM1 NTN1 MSX1 PAX7 MAFB FGFR2
